Paper: PMC11091931
Source: Rummagene, which extracts columns of genes from supplementary tables. Genes are given as human symbols even where the study used another organism, and not in the table's order.

Column: lqae049.nxml-Table_4-Gene_Symbol
Genes (10): COL1A1, LOX, MMP2, MMP9, SMAD2, SMAD3, TGFB1, TGFB2, TGFB3, TGFBR1
